Source: Rummagene, which extracts columns of genes from supplementary tables. Genes are given as human symbols even where the study used another organism, and not in the table's order.

Genes (105): ARHGEF10, FBXO38, SBF2, HSPB3, HADHB, FBLN5, GAN, IGHMBP2, SPTLC3, SH3TC2, GJB1, MPZ, SBF1, DNAJC3, DNM2, HSPB8, IFRD1, FLVCR1, NAGLU, PHYH, VRK1, ATL1, ARSA, SPTLC1, CLTCL1, NGF, KIF1B, CCT5, MORC2, SOX10, NTRK1, YARS1, HNRNPA1, PDK3, INF2, LRSAM1, NDRG1, SCN9A, TFG, PRX, TRIM2, MFN2, GJB3, SURF1, DARS1, ELP1, MTMR2, SLC25A19, KARS1, DCAF8, SPTLC2, VCP, ATP7A, EGR2, RARS1, BICD2, PMP22, POLG, HK1, PRNP, GALC, FIG4, SCN11A, HARS1, RYR1, FGD4, NEFL, RNF170, SETX, SLC5A7, HOXD10, HINT1, DST, GDAP1, PLA2G6, DCTN1, BSCL2, DYNC1H1, PMM2, PLEKHG5, LITAF, ATL3, ABHD12, DHH, DHTKD1, DNMT1, WNK1, CTDP1, PRPS1, TRPV4, DNAJB2, GNB4, AARS1, PRDM12, LMNA, RETREG1, HSPB1, AIFM1, REEP1, DRP2, COX6A1, MED25, ASAH1, TDP1, KIF5A
Column: pone.0169999.s001.docx-0-Gene_symbol
Caption: Additionally, we selected 113 genes (**S1 Table**)  The 113 genes associated with peripheral nerves disturbances, analyzed in the WES data from the patient.(DOCX)  Click here for additional data file

Paper: PMC5226824
